Paper: PMC7866288
Source: Rummagene, which extracts columns of genes from supplementary tables. Genes are given as human symbols even where the study used another organism, and not in the table's order.

Column: sensors-21-00915.nxml--Condition
Caption: multiple damage scenarios, as shown in Figure 16. The specific design is shown in **Table 2**  Damage conditions in the experimentC0C1C2C3C4C5C6C7C8C9
Genes (7): C2 C7 C4A C6 C9 C3 C5
